Paper: PMC3239405
Source: Rummagene, which extracts columns of genes from supplementary tables. Genes are given as human symbols even where the study used another organism, and not in the table's order.

Column: v1.xml-TABLE_2-Gene
Genes (31): ADH1A, ADH1B, ADH1C, ADH7, ALDH1A1, CCKAR, CHRNA4, CNR1, COLGALT2, COMT, DBH, DDC, DGKB, DRD2, DRD3, EIF4ENIF1, FOSL2, GABRB2, GABRB3, GLRB, GRIN2B, HERC1, HTR3A, MAPK14, MAPK3, MPDZ, NTSR1, OPRM1, PRKCE, SLC6A11, TPH2
